Paper: PMC5390115 (part 5 of 38)
Source: Rummagene, which extracts columns of genes from supplementary tables. Genes are given as human symbols even where the study used another organism, and not in the table's order.

Column: mmc7.xlsx-DE_Lists-Unnamed_7
Genes (580): ABHD4, ABL2, ACOT13, ACOT7, ACOX1, ACTR10, ADAM10, ADD3, AGAP1, AGTPBP1, AKT1S1, ALDOA, ALG1, ALG14, ANKRD52, ANO6, ANTXR1, AP4B1, APCDD1, APLN, APLP1, APTX, ARF4, ARFGAP1, ARHGAP11B, ARHGAP31, ARIH1, ARK2N, ARL1, ARL6IP5, ASB7, ATF3, ATG9A, ATOSB, ATP1B1, ATP2C1, ATP6V0A1, ATP6V0B, ATP6V0C, ATP6V0E1, ATP6V1F, ATP6V1G1, AVPR1A, B4GALNT1, BCAS2, BCL10, BCL9L, BFAR, BLOC1S2, BLZF1, BMP2, BMP6, BNIP3, BTBD1, BZW1, C11orf58, C18orf21, C1orf116, C3orf38, CA2, CALCRL, CAP1, CAP2, CAPN2, CBR3, CCDC22, CCDC74A, CCND1, CCS, CDCP1, CDKL3, CDKN1C, CDYL2, CEBPG, CEP170B, CERK, CHLSN, CHMP5, CIAO3, CISD2, CITED2, CKAP4, CLDND1, CLEC1B, CLIP4, CLPTM1, CLTA, CLTB, CLTC, CLU, CNN2, COBLL1, COG7, COL16A1, COPB1, COPE, COPG1, COQ10B, COX7A2, CPPED1, CREB3, CREG1, CSGALNACT2, CSNK1A1, CSTF3, CTSD, CTSZ, CUL4B, CUTA, CYB5R1, CYB5R4, CYP51A1, CYREN, CYSTM1, DAB2, DAG1, DCBLD2, DCPH1, DDI2, DDIT4L, DENND2B, DENND3, DESI1, DGKI, DHCR7, DHX32, DNAJB14, DNAJB4, DNAJB6, DNAJB9, DNAJC13, DOCK8, DPH3, DPP3, DYRK1A, EAPP, EDEM1, EDN1, EIF1B, EIF2S1, EIF4A3, EIF6, ELOA, EMC8, ENG, ENO1, ENOPH1, ENY2, ERI3, ESAM, ESM1, ETS2, ETV3, EVI5, FADD, FADS3, FAHD1, FAM168B, FAM177A1, FAM89B, FAS, FBXO30, FBXW5, FEM1C, FGF12, FLNC, FLYWCH1, FNDC3A, FOXO1, FRG1, FRMD6, FRMD8, FSCN1, FTL, FUNDC2, GABARAP, GABARAPL1, GALNT1, GAPDH, GAREM1, GASK1B, GBE1, GCC2, GCLM, GFER, GHITM, GIT1, GMIP, GNB1, GNG5, GOLT1B, GP9, GPAT4, GPI, GPR75-ASB3, GPX3, GRB2, GSK3B, GSTT1, GTF3C4, H2BC5, HAPSTR1, HDAC9, HECW2, HES2, HGS, HIVEP1, HM13, HRC, HRH1, HSBP1, HSPB8, IDI1, IGFBP6, IL3RA, IL6R, IL6ST, INKA2, INPP5A, INPP5F, INSIG2, ISCA1, ITGAV, ITPKB, JOSD1, KBTBD2, KCNJ2, KCNS3, KCTD20, KDELR1, KDELR2, KIF1A, KITLG, KLF3, KLHL5, KLHL7, KPNA4, KRT18, KRT8, LAMTOR2, LBH, LBR, LEMD3, LGALSL, LPIN1, LRATD1, LRRC4, LRRC4B, LRRC8B, LRRC8C, LRRFIP2, LXN, MAEA, MAFF, MAFK, MAGED4, MAGEH1, MAP1LC3B2, MAP3K7CL, MAP4K3, MAPK1IP1L, MAPRE2, MBNL1, MGAT2, MGAT5, MGST2, MICOS10, MLLT11, MMADHC, MORF4L2, MPZL1, MRPL20, MRPL36, MRPL37, MRRF, MSL3, MSMO1, MTCL1, MTERF2, MTURN, MUS81, MYO1B, MYO5B, NABP1, NAP1L2, NAPA, NBAS, NBPF1, NCK2, NDEL1, NDFIP1, NDFIP2, NDRG4, NEDD8, NME3, NOCT, NOS2, NPLOC4, NPTN, NR4A1, NR5A2, NRIP3, NSA2, NT5C2, NT5DC2, NTAN1, NTRK2, NUDT18, OAZ1, OSGIN1, OSTC, OTUD5, PAM16, PAQR3, PARVA, PCDH12, PCSK5, PCYT1A, PDCD1LG2, PDGFA, PDGFB, PDK2, PDLIM3, PEF1, PEG10, PFKFB4, PFN2, PGAM1, PGF, PGRMC1, PHB2, PHLDA2, PICALM, PIK3C2A, PIK3CD, PIM3, PKIA, PLA2R1, PLAA, PLAUR, PLEKHG1, PLEKHM3, PLK3, PLXNA2, PNMA1, PNP, PNPLA8, PODXL, POP5, POPDC1, PPBP, PPP2CA, PPP2R5E, PRCC, PRDM1, PRDX1, PRKAR2A, PROM1, PRXL2C, PSENEN, PSMA1, PSMA2, PSMB4, PSMC6, PSMF1, PTGR1, PTPN21, PWP1, PXDC1, PYGB, QPCT, RAB11FIP5, RAB27B, RAB5IF, RABEP1, RAC1, RALBP1, RAP2B, RAPGEF1, RBM22, RBM7, RC3H1, RELL1, REP15, REST, RETREG3, RGL1, RGPD3, RGPD4, RGS5, RHOB, RIC8A, RIOK3, RIPOR2, RMDN1, RNASEK, RNF19A, ROBO4, RPGRIP1L, RPL13, RPL15, RPL22, RPL23, RPL3, RPL35, RPL38, RPL8, RPL9, RPS16, RPS17, RPS20, RPS24, RPS27A, RPS28, RSPO3, RTCA, RTN3, RTN4, S100A13, S1PR1, SAMD4B, SAMD8, SAP30BP, SAR1A, SAR1B, SARDH, SARM1, SCN3B, SEC11C, SEC24C, SEC61A1, SEC61G, SELP, SERINC2, SERPINB2, SERPINE1, SERPINE2, SGTA, SH3BGRL3, SHISAL1, SIN3B, SKIL, SKP1, SLAIN2, SLC12A2, SLC12A4, SLC16A3, SLC16A9, SLC25A25, SLC30A5, SLC30A6, SLC35E1, SLC35G2, SLC38A1, SLC38A2, SLC3A2, SLC43A2, SLIT2, SMAD1, SMOX, SMPDL3A, SNRPD3, SNX11, SPATC1L, SPRY4, SPTLC1, SQLE, SRP68, SRXN1, SSR3, ST3GAL1, ST3GAL6, STAM2, STARD3NL, STC2, STOX2, STRAP, SUMO1, SVIL, SYAP1, TACC2, TAX1BP1, TBC1D10A, TBC1D22A, TBC1D4, TBCB, TBCE, TBCEL, TCIM, TCTN3, TFPI2, THBS1, TIMP1, TLCD1, TLN1, TM4SF18, TM9SF1, TMED2, TMEM167B, TMEM184B, TMEM200A, TMEM204, TMEM217, TMEM233, TMEM43, TMEM50A, TMSB10, TNFRSF10A, TNFRSF10D, TNFRSF12A, TNFRSF9, TNKS, TNPO1, TOM1, TPGS2, TPI1, TPM1, TRIM55, TRIR, TRPM6, TSG101, TSLIG1, TSPAN14, TSPAN5, TUBA1B, TUBA1C, TUBB, TWF2, TXN, TXNDC15, TXNDC5, TXNDC9, TXNRD1, UBALD2, UBC, UBE2A, UBE2D2, UBE2J1, UBE2W, UBQLN1, UCHL1, UFM1, UGDH, ULBP2, UNC50, UNKL, UPP1, USP14, USP31, UTP11, UTP14C, VCP, VDAC3, VLDLR, VMP1, VPS11, WBP2, WDR26, WFS1, WLS, WWP1, XIRP2, YKT6, YWHAB, YWHAG, ZBTB2, ZC2HC1A, ZFAND2A, ZFAND5, ZFP36L2, ZMAT5, ZNF114, ZNF185, ZNF189, ZNF426, ZNF484, ZNF557, ZNF606, ZNF776, ZSCAN5A

Column: mmc7.xlsx-DE_Lists-Unnamed_8
Genes (581): ABCA1, ABCG1, ABCG2, ACAD10, ACADS, ACKR3, ACOX3, ADAMTS12, ADAMTS5, ADAR, ADCY1, ADCY4, ADORA2B, AHCY, AIFM1, AKAP6, ANGEL1, ANK1, ANKFY1, ANKRD27, ANKRD50, ANLN, ANOS1, AP2S1, APBB3, APLNR, APOLD1, ARGLU1, ARHGAP19, ARHGAP35, ARL4C, ARRDC3, ASIC1, ASPH, ASPM, ASTN2, ATAD5, ATCAY, ATP10A, ATP11A, ATP8B1, ATRNL1, AXIN2, B3GNT2, B3GNT5, BAALC, BABAM2, BACE2, BAHCC1, BAIAP3, BATF, BBX, BEX5, BRD3, BTBD7, BUB1B, C5orf34, C6orf52, CABLES1, CAPN10, CASP6, CASP8AP2, CBY1, CCDC102B, CCDC34, CCDC57, CCDC85A, CCL8, CCM2L, CD300LG, CD79B, CD83, CDC45, CDC7, CDH20, CDK14, CDK2, CDKL1, CEMIP2, CEP295, CEP57, CEP57L1, CGNL1, CHAF1A, CHCHD6, CHD7, CHEK1, CISD3, CLSTN3, CNTN4, CNTRL, COA5, COCH, COL11A1, COL13A1, COL18A1, COL23A1, COL24A1, COL4A5, COL9A2, COLEC11, COMMD1, CPA3, CRABP2, CROCC, CSRP2, CTNNAL1, CUTC, CYC1, CYP1A1, CYP1B1, DARS1, DCP2, DDIT4, DDX10, DDX41, DDX60, DDX60L, DENND11, DENND2A, DEPP1, DEPTOR, DHFR, DICER1, DMAC1, DMAP1, DMPK, DNASE2, DOCK1, DOK4, DPH1, DPM2, DPP10, DPPA4, DRAM1, DSP, DTX3L, DVL1, DYNLT5, EARS2, EDC3, EDIL3, EDNRB, EEA1, EEIG2, EFCAB5, EFNB2, EGF, EIF2AK2, EIF2D, EIF3E, EIF4A2, EMCN, EP300, EPB41L2, EPB41L3, EPSTI1, ESCO2, EXOSC2, F2R, FAM78A, FAM81A, FAR1, FAR2, FBL, FBXW7, FES, FGF23, FHOD3, FKBP5, FLAD1, FLOT1, FLRT3, FN1, FNBP1, FNTB, FOXK1, FSBP, FSTL1, FURIN, FXYD6, FZD3, G0S2, GABBR1, GALNT13, GAR1, GAS1, GBP4, GGA1, GGCX, GIGYF1, GIMAP1-GIMAP5, GINS2, GINS4, GJA4, GJA5, GJC1, GLP1R, GMDS, GMPS, GNL3L, GOLGA7B, GPBP1, GPR137C, GRIA3, H1-0, HAUS5, HDAC2, HDC, HELZ2, HERC5, HEYL, HGH1, HMG20A, HMGB2, HMGB3, HMGN1, HNRNPF, HOMER1, HOXB2, HP1BP3, HPGD, HPRT1, HS6ST1, ICAM1, IFI35, IFI6, IFIH1, IFIT1, IFIT2, IFITM2, IGDCC3, IGF2, IGF2BP2, IGFBP4, IGFBP5, IL1R1, IL1RAP, IMMP2L, IMPDH2, INCENP, INPPL1, INSR, INTS2, INTS8, IRF2BP2, IRF9, ITGA10, ITGA11, ITGA4, ITGA8, ITGA9, IVNS1ABP, JMJD7, KANK2, KAT2B, KAT6B, KCNK17, KL, LACC1, LAMA5, LARGE1, LDB2, LGR4, LIFR, LIG1, LIMK2, LINGO1, LNX1, LPAR1, LPL, LRATD2, LRG1, LRIG3, LRP6, LRRC25, LRRC27, LRRC32, LRRC57, LRRCC1, LSAMP, LY6E, LYAR, LYPD6, LYSMD2, MACROD2, MADD, MAF, MAFB, MAN1C1, MAN2B2, MAP3K9, MAPK11, MASTL, MCCC2, MCM3, MECOM, MED12, MEGF6, MEIS2, MGAT4A, MICAL1, MME, MMS22L, MPHOSPH9, MRC1, MRC2, MRPL34, MRPL42, MRPS27, MT1X, MTA1, MTA2, MTA3, MTUS1, MTUS2, MX1, MYLIP, MYO19, MYO1F, NACC1, NADSYN1, NASP, NBEA, NBEAL2, NCOA2, NHLRC2, NHSL1, NINL, NISCH, NKTR, NNT, NOL4L, NOP14, NOP2, NOP58, NOS3, NOTCH1, NOTCH3, NOTCH4, NPAS2, NPHP4, NPPC, NPR1, NPR3, NPY1R, NR1H3, NRARP, NRG3, NT5C, NUDCD2, NUMA1, NUP210, NUP35, NUP93, OAS1, OAS2, OAS3, OAZ2, ODF2, OIT3, ORC4, OSGEPL1, OTULINL, PABPC4, PALM, PARD3B, PARP1, PARP9, PBX2, PCCB, PCDH11Y, PCDH18, PCGF6, PCNX1, PDE1B, PDE6B, PDGFRB, PDIA5, PDS5B, PDSS2, PDZD2, PEAK1, PGAP1, PHF19, PHF2, PHKA1, PHOSPHO2-KLHL23, PHYHD1, PI4K2B, PIGX, PIK3C2B, PITHD1, PKP4, PLA2G12A, PLA2G4A, PLAGL1, PLCG2, PLCXD1, PLS1, PLSCR3, PNISR, PNMA8A, PNPO, POLD2, POLG, POLQ, POLR3K, PPAN, PPARG, PPCDC, PPM1F, PPM1H, PPM1K, PPOX, PPP1CC, PPP1R13B, PPP3CA, PRELID2, PRIM2, PRKCB, PRKG1, PRND, PRTFDC1, PTGER3, PTMA, PTPRD, PURG, PVRIG, PWWP2A, PYGO2, RABGAP1, RAD54B, RALGAPA2, RAPGEF3, RAPGEF5, RAPH1, RASA4, RASGRP2, RASSF4, RBKS, RCBTB1, RHOU, RIGI, RIMS2, RIPK4, RNASEH2A, ROBO1, ROBO2, ROR1, S100A9, SAMD11, SAMD9, SCN4B, SCN9A, SCRN2, SDCBP, SEC16B, SEMA3G, SEMA5B, SEMA6A, SERPINB6, SERPINB9, SEZ6L2, SGO2, SGSM3, SH2B3, SHCBP1, SINHCAF, SKA3, SLC11A2, SLC12A7, SLC1A4, SLC22A23, SLC25A19, SLC2A3, SLC35G1, SLC45A4, SLC4A4, SLC6A12, SLC7A8, SLITRK5, SMAD6, SMARCC2, SMC2, SMTN, SMTNL2, SNCAIP, SNX5, SORCS1, SPECC1, SPECC1L, SPIN4, SRI, SRP72, SRSF10, SRSF8, SSBP2, STAB1, STARD13, STAT1, STAT6, STC1, STK17B, SUGCT, SULF1, SUV39H1, SYNGAP1, SYNPO, SYTL4, TAF4B, TANC2, TAP1, TATDN3, TBC1D3C, TBC1D8, TCEAL7, TDRD9, TEAD4, TEDC2, TEP1, TERF2, TGFBR3, THOC1, THSD7A, THY1, TICRR, TMEM70, TMOD2, TMT1A, TNFAIP3, TNFRSF1B, TNFSF10, TOP1MT, TRABD, TRAP1, TRAPPC9, TRDN, TRIB2, TRIM14, TRIM22, TRIM25, TRIP10, TRMT10C, TSPAN18, TSPAN31, TSPAN6, TTC21B, TTLL1, U2AF2, U2SURP, UBE2L6, UBR5, UBTF, UNC13A, UNC5B, UNK, USP25, USP51, UST, VANGL1, VEGFC, VPS13C, VSIR, WASF1, WDR17, WDR75, WDR76, WWOX, XRCC3, XYLB, YJU2B, ZC3H6, ZCCHC24, ZFP36L1, ZMYM2, ZNF254, ZNF280C, ZNF318, ZNF473, ZWINT

Column: mmc7.xlsx-DE_Lists-Unnamed_10
Genes (638): ABCA7, ABCC5, ABHD16A, ABHD4, ABLIM3, ABTB2, ACADSB, ACE, ACKR3, ADAMTS1, ADAMTS4, ADCY4, ADCYAP1R1, ADM, ADORA2A, AGO4, AKR1C2, ALAS2, ALOX15, AMDHD2, AMPD2, AMPD3, ANGPT1, ANGPTL4, ANK1, APLNR, APOBEC3C, APOLD1, ARGLU1, ARHGAP15, ARHGAP21, ARHGAP27, ARHGAP39, ARHGAP4, ARHGAP42, ARHGAP6, ARHGEF6, ARRB2, ARRDC3, ARSD, ASAH1, ATAT1, ATCAY, ATOSA, ATP8A1, ATP8B4, AXIN2, B4GALT1, B4GALT4, BAIAP2, BCL2, BCL6B, BEX3, BEX4, BMF, BMP2K, BNIP3L, BST2, BTG1, BTG2, C1GALT1, C1QTNF6, C1RL, CACNA2D4, CADM4, CALCOCO1, CALCRL, CAMK1D, CARF, CASKIN2, CASP6, CASS4, CAVIN2, CCDC102B, CCDC28A, CCDC69, CCDC88C, CCND3, CCNG2, CD163, CD200, CD200R1, CD24, CD276, CD63, CD69, CD82, CD84, CDC42EP3, CDC42SE1, CDH1, CDH3, CEACAM1, CELF2, CEMIP2, CES2, CGN, CHCHD7, CHMP1B, CHST15, CLCN4, CLDN1, CLDN4, CLDN6, CLDN7, CLSTN3, CMTM3, CNST, COG3, COL13A1, COL21A1, COL24A1, COL26A1, COL2A1, COL4A5, COL6A3, COL7A1, CORO1A, CORO1C, CPQ, CPT1A, CPXM1, CRABP2, CREM, CRTC1, CSF1R, CTNNB1, CTNS, CTSA, CUL9, CXCR4, CYP1A1, CYP1B1, DAAM1, DACT3, DAPP1, DDX41, DEAF1, DEF6, DENND2A, DEPP1, DEPTOR, DGCR6, DGKD, DGKI, DGLUCY, DIO2, DLK1, DMTF1, DNM1, DNMT3A, DOCK11, DOCK2, DOK1, DOK4, DPY19L3, DTX3L, DUSP16, DYRK4, EEIG1, EFNA1, EGF, EIF2AK2, EIF4B, ELOVL7, EMB, EMCN, EML2, EML6, EPCAM, EPHB3, EPHX2, EPHX4, EPS8L1, EPSTI1, ERBIN, ETS2, F11R, F13A1, F2RL3, FAM107B, FAM110A, FAM162A, FAM20A, FAM53C, FAR2, FAXDC2, FBXO10, FCHO2, FERMT3, FGB, FGD4, FGF23, FGFBP3, FHDC1, FKBP2, FLRT3, FMNL1, FTH1, FTL, FYB1, FZD5, FZD7, GAB3, GABPA, GABRE, GAD1, GADD45A, GCA, GDPD5, GFI1B, GJA4, GNAI1, GNPDA1, GP1BA, GPATCH3, GPCPD1, GPER1, GPR85, GPRC5C, GRAMD1A, GRB10, GSAP, GSN, GTF2IRD1, GTF2IRD2B, HAND1, HAS2, HBA1, HBG2, HDAC5, HDDC2, HDHD2, HDHD3, HECTD3, HELZ2, HEMGN, HENMT1, HERC5, HEXA, HEY1, HIPK2, HLX, HMGN5, HPGD, HS6ST3, HTN3, HTRA2, ICA1, ICAM1, ICAM4, IFFO1, IFI44, IFIH1, IFIT1, IFIT3, IKZF2, IL17RD, IL32, INAVA, INKA1, INPP5D, IP6K2, IPCEF1, IRAG1, IRS1, ISG15, ISYNA1, ITGA2, ITGB3, IVNS1ABP, JARID2, JMY, KALRN, KANK3, KBTBD11, KCNE3, KCNK5, KCNN3, KDM6B, KEL, KIF17, KIF21B, KIF26A, KIF27, KIT, KLF2, KLHDC8B, KLHL24, KLHL3, KSR1, LAMC2, LBH, LCLAT1, LCP1, LDB2, LDHB, LDLRAD4, LFNG, LGR4, LHFPL2, LIMK2, LIMS1, LMO2, LMOD3, LPAR6, LRP12, LRP5, LRRC55, LRRN1, LTBP1, LY6E, LY75-CD302, LYST, LZTS2, MACC1, MAFB, MAN1A1, MAP1A, MAP9, MAPK13, MARCHF8, MARK4, MCF2L, MED12L, MEF2A, MEF2C, MEIS3, METTL21A, METTL24, MEX3B, MFAP3L, MFNG, MFSD12, MFSD6, MGMT, MIA3, MIS18BP1, MLC1, MLLT3, MLLT6, MLST8, MMP14, MN1, MTURN, MX1, MYH15, MYL4, MYLIP, MYLK, MYNN, MYO18A, MYO1F, NADK2, NAPRT, NAV2, NBEA, NBPF11, NBR1, NDOR1, NEDD4L, NEK8, NEK9, NEO1, NFYC, NHERF2, NKD1, NKTR, NLRX1, NOA1, NOP9, NOS3, NPAS2, NR3C1, NREP, NRIP1, NRP1, NUDT4, NUP210, OAS1, OAS2, OAS3, OBSL1, OGT, OSBPL1A, P2RY1, PALM2AKAP2, PANX2, PARM1, PARP9, PBX2, PCDH12, PCDH7, PCDHA9, PCDHB12, PCIF1, PCMTD2, PDE3A, PDGFC, PDZD8, PEPD, PGAP1, PHETA1, PIK3CG, PINK1, PLAU, PLCB2, PLCB4, PLCG2, PLCL2, PLD3, PLEKHA7, PLEKHB1, PLEKHG3, PLEKHO2, PLIN2, PLK2, PLPP3, PLTP, POSTN, PPBP, PPM1L, PPP1R13B, PPP1R14C, PRAM1, PRDM1, PRKAR2B, PRKCB, PRKCD, PRKCQ, PRND, PROCR, PROM1, PRRG2, PSD4, PSEN2, PSMB10, PSPC1, PTGR3, PTGS1, PTPN7, PTPRC, PTPRJ, QRFPR, RAB17, RAB27B, RAB38, RAB3IL1, RALGAPA2, RAMP2, RAP1B, RBM38, RBM47, RBM6, RBP1, RCAN2, RENBP, RGL1, RGS1, RGS14, RGS18, RHOQ, RHOU, RIGI, RILPL2, RIN3, RIPOR3, RNASE1, RNF128, ROBO1, RPH3AL, RPUSD2, RRAGD, RREB1, RTKN, RUNX1, SAMHD1, SATB2, SAYSD1, SBK1, SCAMP5, SCN3B, SEC14L5, SELENOP, SELP, SEMA3D, SEMA4C, SEMA6A, SERINC5, SERP2, SERPINI1, SESN1, SETD2, SH3BGRL, SH3BP2, SH3YL1, SHANK2, SHC2, SHC3, SHISA2, SIDT1, SIK3, SIRPB2, SIX5, SLC12A7, SLC22A23, SLC24A1, SLC25A6, SLC26A11, SLC37A1, SLC46A3, SLC5A3, SLC6A17, SLC6A6, SLC7A11, SLC9A9, SLCO2B1, SLFN5, SLITRK6, SMARCA2, SMOX, SNN, SNTB1, SORBS1, SORD, SOX4, SP110, SP6, SPATA7, SPIN3, SPINT1, SPN, SPRED1, SPTB, SPTLC3, SQSTM1, SRSF5, ST14, STAB1, STAT1, STAT5A, STAT6, STC1, STK38L, STOM, STON2, STRA6, STXBP2, STXBP5L, SV2B, SYK, SYTL5, TAB3, TAF10, TAL1, TAOK3, TBC1D14, TBC1D15, TBC1D3F, TBC1D8, TC2N, TCEAL7, TCN2, TCP11L2, TDO2, TDRP, TEAD2, TFDP2, TFEC, TGFBI, TGFBR1, TIE1, TIMP3, TLNRD1, TLR2, TMC7, TMC8, TMCO4, TMEFF1, TMEM141, TMEM192, TMEM273, TMEM35A, TMEM59, TMEM63B, TMOD2, TMT1A, TNFAIP3, TNFSF10, TNIK, TNNT1, TP53INP1, TPRKB, TRAF4, TRAPPC14, TRIL, TRIM25, TRPM7, TRPT1, TSPAN33, TTBK1, TTC29, TTC39A, TTC39C, TTR, TUBA4A, TUBB1, TUT4, TXNIP, UBALD2, UBAP2L, UNC13D, UST, VANGL2, VAV1, VEGFC, VGLL4, VILL, WASHC2A, XKR4, YES1, ZBTB1, ZBTB16, ZFAND5, ZFP36L2, ZFTA, ZFYVE27, ZKSCAN8, ZNF117, ZNF234, ZNF354B, ZNF385A, ZNF418, ZNF467, ZNF480, ZNF641, ZNRF2, ZSWIM4

Column: mmc7.xlsx-DE_Lists-Unnamed_11
Genes (741): AARS1, ACACA, ACAT1, ACAT2, ACLY, ACO1, ACSL3, ACSL4, ACSS2, ACTN4, ACYP1, ADAM23, ADCY3, ADK, ADRM1, AGPAT5, AK5, AKAP12, AKT1, ALCAM, ALKBH5, AMOTL2, ANGPT2, ANKRD1, ANLN, ANO4, ANO6, ANXA1, ANXA2, ANXA5, AP1S2, AP2M1, AP2S1, APAF1, APLN, APPL1, ARCN1, ARF4, ARF6, ARFGAP3, ARHGAP24, ARHGEF28, ARL2BP, ARL6IP1, ARL6IP6, ARPC1A, ARSJ, ASPH, ASPM, ATAD3A, ATF3, ATG16L1, ATG5, ATL3, ATP1B1, ATR, AVEN, AZIN1, B3GLCT, BBS7, BCAP31, BCL10, BCL7C, BEND3, BMP4, BMP6, BOD1, BOP1, BTBD10, BTG3, BZW1, C12orf75, C18orf54, C8orf58, CABLES1, CACNA2D1, CALHM4, CALHM5, CALU, CAMK2D, CAP2, CAV1, CAV2, CBLL1, CBLN2, CCDC15, CCDC3, CCDC81, CCDC86, CCN1, CCN2, CCNB2, CCSAP, CD248, CD274, CD46, CD59, CD81, CD9, CDC42EP1, CDCA2, CDCA4, CDCA5, CDCA8, CDHR1, CDK2AP1, CENPA, CENPF, CENPI, CENPN, CENPO, CENPW, CEP120, CEP44, CEP55, CEP89, CETN2, CETN3, CFAP20, CFAP20DC, CFAP298, CFL2, CHEK1, CHORDC1, CHST14, CIT, CKAP2L, CKAP5, CLCC1, CLCN6, CLEC1A, CLIC4, CLSPN, CLTB, CLTC, CMC1, CNRIP1, COA8, COL25A1, COL5A1, COLEC10, COMMD10, COPA, COPB1, COPRS, CPD, CPM, CRCP, CREB3L1, CSE1L, CSNK2A2, CSRP1, CST3, CTNNAL1, CTSB, CTXN1, CUBN, CYB5B, CYB5D1, CYP51A1, DAD1, DALRD3, DAZAP1, DBI, DCLK1, DDAH1, DDX21, DDX31, DEK, DENND5A, DENR, DEPDC1, DGKB, DHCR24, DHCR7, DIAPH3, DIMT1, DLAT, DNAJC9, DNMBP, DONSON, DPH3, DPYD, DR1, DROSHA, DSTN, DTYMK, DUSP6, DYNC1I2, DYNLL1, EBNA1BP2, EBP, ECT2, EDN1, EFEMP1, EFHC1, EHBP1, EHD1, EI24, EID2B, EIF1AD, EIF2B4, EIF2S1, EIF3B, EIF3C, ELOVL6, EML1, EMP1, EMP2, ENC1, ENG, EOGT, ERG28, ERGIC1, ERLIN1, ESM1, ESPL1, ETFBKMT, EVA1A, EXOC5, EXOSC8, FABP3, FAM111A, FAM111B, FAM114A1, FAM199X, FAM3C, FANCG, FANCI, FANCM, FAR1, FAU, FBXL12, FDPS, FEN1, FEZ2, FHL1, FKBP10, FKBP5, FLNC, FLVCR1, FRMD3, FRMD6, FRRS1, GADD45B, GALNT1, GASK1B, GCSH, GEMIN4, GEN1, GFER, GGH, GIMAP1-GIMAP5, GINS1, GINS2, GLCE, GNAS, GNB1, GNB4, GNB5, GNE, GNG11, GNG12, GNPNAT1, GPN3, GPR180, GPX8, GRAMD1C, GRHPR, GTSE1, GXYLT1, H2AX, H2AZ2, HABP4, HAP1, HAT1, HAUS2, HDAC9, HDLBP, HEBP1, HELLS, HHEX, HIP1R, HJURP, HMGB1, HMGB3, HMGCR, HMGN4, HOXD1, HSD17B12, HSD17B7, HSPE1-MOB4, HYI, ICMT, ID1, IDH1, IDI1, IFRD2, IFT80, IGF2BP2, IGFBP2, IL13RA1, IL33R, INO80E, IPO5, IQGAP3, ITGB1BP1, JAG1, JPT1, KANSL2, KCNJ15, KDELR2, KDELR3, KIAA1210, KIF11, KIF23, KIF24, KIF4A, KIFBP, KIFC1, KLHL25, KNL1, KPNA1, KPNA2, KPNA3, KPNB1, KRT18, KXD1, LARP1B, LARS1, LBR, LDLR, LENG1, LGMN, LIFR, LIMA1, LIMCH1, LIPA, LIPG, LMAN1, LMF2, LPCAT1, LPCAT2, LPIN1, LRRC17, LRRC4, LRRC8A, LSS, MAML2, MAP4, MAPRE1, MARCHF4, MARCKS, MASTL, MBNL1, MCL1, MCMBP, MDC1, ME3, MELK, MESD, MFN2, MICA, MICB, MIMS1, MKI67, MMP10, MORC4, MPHOSPH6, MRPL15, MRPL18, MRPL42, MRPS24, MSMO1, MTCH1, MTHFD1L, MTO1, MTUS1, MVD, MVK, MXD3, MYBL2, MYCBP, MYL12A, MYL12B, MYOM2, MYOZ2, NAA16, NAA25, NAT10, NAV3, NBPF11, NBPF15, NCAPD2, NCAPG2, NCAPH2, NCEH1, NCKAP1, NCR3LG1, NCS1, NDC80, NDUFC1, NDUFS6, NECTIN2, NEDD1, NEDD8-MDP1, NEIL3, NGRN, NHSL1, NIFK, NIPA2, NKX2-5, NLN, NMT2, NOG, NPC1, NRG1, NSD2, NSDHL, NSMCE4A, NSUN2, NT5DC2, NT5E, NTAN1, NTNG1, NUAK1, NUDCD1, NUDCD3, NUDT10, NUF2, NUP93, NUSAP1, OXCT1, P3H1, P3H2, P3H3, P4HA1, P4HB, PAPPA, PAPSS2, PARD3, PARP2, PBK, PBX3, PCGF5, PCLAF, PCYOX1L, PCYT2, PDCD5, PDGFB, PDIA3, PDIA4, PDIA6, PDLIM2, PEA15, PEF1, PFAS, PFN2, PGM3, PGP, PGRMC1, PHLDB2, PHTF1, PI4K2B, PIGS, PIM3, PIMREG, PIN1, PITPNM3, PITRM1, PKIG, PKN2, PLA2G3, PLCD4, PLK1, PLOD2, PLPP4, PLPPR2, PLS3, PMM2, PNPLA3, POC1A, POFUT1, POGLUT3, POLD2, POLR1B, POLR2E, POLR3K, POMZP3, POP7, PPAT, PPP2CB, PRC1, PRDX1, PRELID1, PRKACB, PRKCE, PRKCH, PRR11, PRRC1, PRUNE2, PSMB5, PSMD1, PSMD12, PSMD2, PSMD9, PSPH, PTGFR, PTPN21, PTPRE, PTPRF, PTPRU, PTTG1IP, PTX3, PUS3, PUS7, PWP1, PYCR1, PYGB, RAB23, RAB34, RAB40B, RAB5IF, RABGGTB, RAC1, RACGAP1, RAD51, RAI14, RALA, RANGAP1, RARS1, RASA3, RASIP1, RBM12B, RCAN1, RCN3, RECQL, REEP5, RELA, RFC1, RFLNA, RGPD3, RGS20, RGS4, RHOA, RHOB, RNASEH2A, RND3, RNF11, RNF144B, RNF145, RNF152, RNF168, RP2, RPA1, RPF2, RPGRIP1L, RPL10, RPL23A, RPL36AL, RPL39L, RPN1, RPN2, RRAS, RRAS2, RRP36, RRS1, RTCA, RTN3, RTN4, RUSC2, RWDD1, SAE1, SAMD1, SAR1A, SARNP, SBDS, SCD, SCFD2, SCML1, SEC22B, SEC61G, SELENOI, SENP5, SEPTIN10, SEPTIN11, SERPINB3, SERPINE1, SERPINE2, SERTAD4, SETD3, SF3B5, SGO2, SH3BP4, SH3D19, SHB, SHCBP1, SIGMAR1, SKA3, SKP2, SLC16A1, SLC1A5, SLC20A1, SLC25A19, SLC25A3, SLC25A30, SLC25A33, SLC27A4, SLC29A2, SLC2A4RG, SLC35A3, SLC35F2, SLC38A2, SLC43A2, SLC71A2, SLC9D1, SLIRP, SLIT2, SMARCAL1, SMC4, SMC5, SMPD4, SMURF2, SNAI2, SNAPC1, SNRPA1, SNX7, SPARC, SPATA13, SPATS2L, SPC25, SPCS1, SPIN4, SPNS2, SPRYD7, SQLE, SRD5A3, SREBF1, SRM, SSBP1, SSR3, ST6GALNAC3, STAC, STEAP1, STIL, STK17A, STUB1, STX2, SUV39H2, SYNCRIP, SYNE2, SYT9, TAC1, TACC3, TAGLN, TAMM41, TANGO2, TAX1BP3, TCF19, TCP1, TEDC1, TFDP1, TFG, TFPI2, THADA, THAP7, THEM6, THOP1, TINAGL1, TK1, TM2D2, TM4SF1, TM4SF18, TM7SF3, TMED7, TMEM123, TMEM135, TMEM154, TMEM200A, TMEM41B, TMEM74, TMEM97, TMSB10, TMTC3, TMX1, TMX3, TNFRSF10D, TNFRSF11B, TNFRSF12A, TNPO1, TOR2A, TPM1, TPX2, TRAM1, TRIM47, TRIP13, TRIP4, TRNP1, TSPAN15, TUBA1B, TUBA1C, TUBB, TUBB2B, TUBB4B, TUBB6, TUBE1, TUBG1, TWF1, TWSG1, TXNDC15, TXNDC5, TXNL4A, TXNRD2, TYMS, UACA, UBC, UBE2G1, UBE2J2, UCHL1, UHRF1, URB2, USP14, VAMP3, VKORC1L1, VOPP1, VPS29, VPS33B, VPS35, WARS1, WBP2, WDR5, WDR62, WDR90, XPO5, YARS1, YPEL2, ZBTB18, ZNF174, ZNF256, ZNF367, ZSWIM3

Column: mmc7.xlsx-DE_Lists-Unnamed_13
Genes (764): AAMP, ABCB6, ABHD3, ABHD4, ABI1, ABL2, ACAP2, ACOT13, ACOT7, ACOX1, ACTN1, ACTR3, ACYP1, ADAM10, ADCY6, ADCY9, ADGRG1, ADRM1, AHRR, AIFM2, AIMP1, AKAP8L, AKT1S1, ALDH2, ALDOA, ALKBH5, ANGPT2, ANKDD1A, ANKRD13C, ANKRD28, ANO6, ANTXR1, ANXA5, AOX1, AP1G1, AP2B1, AP3S2, AP4B1, AP5B1, AP5Z1, APLN, ARF4, ARFGAP1, ARFGAP3, ARG2, ARHGAP21, ARHGAP25, ARHGAP5, ARHGDIA, ARIH1, ARL6IP1, ARL8A, ARMCX5-GPRASP2, ASAP1, ASH1L, ATF3, ATG9A, ATP13A2, ATP13A3, ATP1B1, ATP2A2, ATP2C1, ATP6V0A1, ATP6V0E1, ATP6V1A, ATP6V1B2, ATP6V1E1, ATP6V1G1, ATP6V1H, B4GALNT1, BACH1, BAG3, BAG6, BBC3, BCAP31, BCAT1, BCL2L1, BCL6B, BCL7A, BCL9L, BET1L, BHLHE40, BLOC1S2, BMERB1, BMF, BMP2, BMP6, BMS1, BRF2, BRPF3, BRWD3, BSDC1, BTBD1, BTN2A1, C11orf58, C1orf116, C1orf198, C1orf216, C20orf203, C2CD2L, CA2, CAMLG, CANX, CAP2, CAPN2, CARS1, CBLN1, CBR3, CCDC47, CCL3, CCL3L1, CCN1, CCN2, CCND1, CCND3, CCPG1, CCSER2, CD163L1, CD276, CD44, CD59, CD81, CD82, CDK17, CDKN1A, CDYL2, CEP170B, CERK, CHD9, CHIC2, CHMP1B, CHMP5, CHORDC1, CHPF2, CHSY1, CITED2, CKAP4, CLCC1, CLCN3, CLDND1, CLIP1, CLIP2, CLTB, CLTC, CLU, CMC1, CMIP, CMPK1, CNIH3, CNKSR3, CNOT6L, CNPPD1, COASY, COL27A1, COL5A3, COPA, COPB1, COPB2, CORO7, CPT1A, CREB3L1, CREBRF, CREG1, CSDE1, CSGALNACT2, CSNK1A1, CSNK1G1, CSPG4, CSTF3, CTIF, CTNS, CTSA, CTSB, CTSD, CTSZ, CTTNBP2, CXCL8, CYB5R1, CYP1B1, CYSTM1, DAG1, DAGLA, DALRD3, DCBLD2, DDIT4L, DDX59, DENND3, DESI1, DGKG, DGKI, DHDDS, DHX32, DNAJB14, DNAJB2, DNAJC21, DNTTIP2, DOCK4, DPH3, DRAM1, DUSP1, DUSP14, DUSP3, DYNC1H1, DYNC1I1, DYNC1LI1, DYNC1LI2, DYNLL2, EAF1, ECPAS, EDN1, EEF2, EHD1, EIF1, EIF1AY, EIF3C, EIF4B, EIF6, EMC4, EMILIN2, EMP1, ENO2, EPDR1, EPRS1, ERCC6L2, ERG, ERGIC1, ERI3, ESM1, ETNK2, EXT1, F2RL1, FAF2, FAM177A1, FAM219A, FAM91A1, FAS, FBXO30, FBXO32, FBXW11, FER1L6, FHL2, FLNB, FLNC, FLYWCH1, FNDC3A, FOS, FOSB, FOSL1, FOXJ3, FOXO1, FTH1, FTL, FTSJ3, FUCA2, FXR1, G6PD, GABARAPL1, GALNS, GALNT1, GAPDH, GASK1B, GBF1, GCLM, GCN1, GDF15, GET1, GFPT1, GFPT2, GHITM, GID4, GLA, GLS, GPAT4, GPI, GPR107, GPR75-ASB3, GPX3, GRB2, GRIPAP1, GTF2F1, GTF3C4, HABP4, HAP1, HAVCR2, HBEGF, HDAC9, HECTD1, HECW2, HERC4, HES2, HGS, HLA-B, HM13, HMGN4, HMGXB3, HMOX1, HPSE, HSPA6, HSPB8, HTATIP2, HTRA3, HUWE1, IBTK, ICAM5, IDE, IDI1, IDS, IFNAR1, IGHMBP2, IL11, IL6R, ILRUN, INO80, INPP5A, INSIG2, IPMK, IRAK2, ITPKC, ITPRIPL2, JAK1, JDP2, JMJD1C, JOSD1, JUN, JUNB, JUND, KCNJ2, KCNN2, KCTD20, KCTD9, KDELR1, KDELR2, KDM2A, KDSR, KIAA0930, KIAA1143, KIF1A, KIF5C, KITLG, KLC1, KLC2, KLF3, KLF9, KLHL21, KLHL24, KLHL5, KLHL7, KPNA1, LAPTM5, LARP4, LCORL, LDLR, LEMD2, LGALS8, LGMN, LIMS1, LMAN1, LMBR1, LMBRD2, LOC728392, LOXL3, LPIN1, LRATD1, LRP8, LRRC59, LRRC8A, LRRC8B, LRRFIP2, LSM14A, LYPLAL1, LYRM1, MAFF, MAFG, MAFK, MAGED4, MALT1, MAP1A, MAP1LC3B, MAP2K1, MAP3K2, MAP3K7CL, MAPK1IP1L, MARCHF4, MBNL1, MBP, MCL1, MDM2, ME1, MED14, MEF2D, MFSD11, MGST2, MICAL2, MLLT11, MMP1, MMP13, MON1B, MORC3, MPZL1, MRFAP1, MSN, MYCT1, MYH14, MYLK, NAA25, NABP1, NAMPT, NAP1L1, NAP1L2, NBAS, NCS1, NDEL1, NDRG1, NDRG3, NDRG4, NEDD8-MDP1, NFATC1, NFE2L2, NGFR, NIPAL3, NMT2, NOAZFP, NOP53, NPC1, NPLOC4, NQO1, NR4A1, NRDC, NRIP3, NSA2, NSFL1C, NT5DC2, NUAK1, NUAK2, NXPE3, OAF, OGA, OR2W3, OSGIN1, OSTM1, OTUD5, PANX2, PAPPA, PARVA, PCDHB2, PCDHGB1, PCNX4, PCYT1A, PDAP1, PDGFB, PDLIM3, PDXK, PEA15, PEF1, PELO, PFDN4, PFN2, PGF, PGM3, PHACTR1, PHTF1, PICALM, PIR, PITX2, PJA2, PKIA, PLAA, PLAU, PLAUR, PLCD3, PLEKHB2, PLK3, PLS3, PLVAP, PLXNA2, PMAIP1, PMP22, PNMA1, PNP, PNPLA8, PODXL, PPM1B, PPME1, PPP1R15A, PPP2CB, PPP6C, PPT2, PRDM1, PRDX1, PRKCH, PRKCI, PRKCSH, PRRC1, PSAP, PSMA2, PSMA3, PSMB1, PSMB4, PSMB5, PSMB6, PSMB7, PSMC1, PSMC3, PSMC6, PSMD1, PSMD11, PSMD2, PSMD4, PSMD6, PSMD7, PSME4, PTCH1, PTHLH, PTPN11, PTPN22, PTPRE, PTPRN, PWP1, PXDC1, PYGB, R3HDM4, RAB21, RAB35, RAB3GAP1, RAB5IF, RAB6A, RAB7A, RABGGTB, RAD54L2, RAP2B, RAPGEF1, RARS1, RASA3, RASSF3, RASSF8, RB1CC1, RCE1, RELA, RELL1, RELT, RETREG3, REXO2, RFFL, RGS10, RGS20, RGS4, RIOK3, RIT1, RMND5B, RNF10, RNF11, RNF13, RNF149, RNF6, RPL22, RPL23, RPS13, RPS20, RPS27A, RRAGC, RRM2B, RRP12, RTCA, RUSC2, SAMD4A, SAMD4B, SAR1A, SAR1B, SARAF, SASH1, SBDS, SCAMP2, SCPEP1, SDE2, SEC14L2, SEC24D, SEC61A1, SEC61G, SELP, SERINC1, SERINC3, SERPINB2, SERPINE1, SERPINI1, SETD7, SH3BGRL3, SH3BP4, SIN3B, SLC12A2, SLC12A7, SLC20A2, SLC24A3, SLC30A5, SLC30A6, SLC33A1, SLC35E1, SLC35H1, SLC38A1, SLC38A2, SLC3A2, SLC46A3, SLC48A1, SLC4A7, SLC7A1, SLC7A11, SLC9D1, SLFN14, SLITRK4, SMAD1, SMDT1, SMURF2, SNRNP200, SNX9, SOCS3, SOD1, SPART, SPHK1, SPIRE1, SPTLC1, SQLE, SQSTM1, SRP19, SRXN1, SSH1, SSR3, ST13, ST3GAL1, ST3GAL6, ST8SIA2, STARD4, STC1, STC2, STIM1, STK40, STX4, SUPT6H, SVIL, SYNE1, SYNM, TACC2, TBC1D10B, TBC1D23, TBC1D9, TBCA, TCHH, TCP11L2, TDP2, TFE3, TGM3, THBS1, TIMP3, TIPARP, TLE3, TLN1, TM2D2, TM4SF1, TM4SF18, TM9SF2, TM9SF3, TMBIM1, TMBIM6, TMED10, TMEM158, TMEM161A, TMEM167B, TMEM184B, TMEM200A, TMEM26, TMEM40, TMEM50A, TMEM59, TMEM9B, TMX3, TNFAIP8, TNFRSF10B, TNFRSF10D, TNKS, TNKS2, TNPO1, TNPO3, TOLLIP, TOM1, TOR3A, TRAF3, TRAF6, TRAM1, TRIB3, TRIM37, TRIM66, TRIM8, TRIP4, TSC22D2, TSHZ1, TSPAN14, TSPAN5, TTC7B, TTLL5, TUBA4A, TUBA8, TUBB6, TUT7, TVP23B, TWF2, TXN, TXNDC5, TXNDC9, TXNRD1, TYW3, UBALD2, UBC, UBE2J1, UBE2M, UBE2R2, UBFD1, UBL3, UBQLN1, UBR3, UCHL1, UFM1, UHMK1, UNC45A, UNC50, UNKL, USP12, USP14, USP31, USP5, USP7, UTP25, VAMP7, VCP, VDR, VEGFA, VEZT, VMP1, VOPP1, VPS37A, WBP2, WDR1, WDR26, WFS1, WRNIP1, WWTR1, XPNPEP1, YBX3, YIPF1, YIPF4, YKT6, YME1L1, YPEL2, YWHAG, ZBTB38, ZEB1, ZEB2, ZFAND2A, ZFP36L2, ZNF174, ZNF177, ZNF24, ZNF37A, ZNF394, ZNF420, ZNF606, ZNF697
